Paper: PMC9748485
Gene lists read by software from the paper's tables and supplementary files (Rummagene). Names were converted to human gene symbols, whatever the organism studied; row order is not kept.

Column: Table3.xlsx-Sheet1-Unnamed_2
Caption: Click here for additional data file
Genes (28): IL12RB2 IDO1 PRF1 BACH2 IFNG BTLA B2M VSIR PMCH CXCL10 CCL17 CCL5 KLRC1 HLA-E CD1A CD4 GPR146 CMA1 ITM2C CLEC4C CCL16 CD40 CD8A PDCD1 DDX4 CD83 EVI2B CD2

Column: Table3.xlsx-Sheet1-Unnamed_3
Caption: Click here for additional data file
Genes (26): CXCR3 CD19 CD1E SELP CD38 CD68 PLAT TMPRSS6 CD226 LAMP3 HSD17B11 HLA-A KLRF1 GZMA CD58 MS4A2 LAG3 CCL22 CXCL13 CD274 VSIR LAIR2 TBX21 BANK1 IFIT1 TPO

Column: Table3.xlsx-Sheet1-Unnamed_4
Caption: Click here for additional data file
Genes (23): THEMIS2 CD209 CTLA4 HLA-C CD8B TAP1 LGALS9 CLEC5A IFIT2 CXCR5 CD70 SMAD2 GZMB BLK CCL1 CCND1 CTSC TGFBR2 KDM6B AHR CD27 TPSAB1 CD160

Column: Table3.xlsx-Sheet1-Unnamed_5
Caption: Click here for additional data file
Genes (18): ICOSLG LGMN CXCR6 CD244 TNFRSF9 CCL13 CXCL2 CD28 PDCD1LG2 GLYR1 IFIT3 STAT4 IL3RA CXCL10 MEGF9 BTLA LAPTM4B CYBB

Column: Table3.xlsx-Sheet1-Unnamed_6
Caption: Click here for additional data file
Genes (16): PLAUR TFRC SLAMF1 FUCA1 CD40LG HLA-DQB1 NECTIN3 CXCL13 ICOS MNDA CD274 CD38 IRF7 GATA3 CD79A CCL14

Column: Table3.xlsx-Sheet1-Unnamed_7
Caption: Click here for additional data file
Genes (17): NLRP12 IL26 ICOS TNFSF14 CTLA4 AIM2 TGFBR3 ISG20 CD79B HLA-DQB2 F5 IL12RB2 CXCL9 IRF8 GPNMB RNF145 CD80

Column: Table3.xlsx-Sheet1-Unnamed_8
Caption: Click here for additional data file
Genes (16): LILRA4 IL11RA LTA HAVCR2 NETO2 SLAMF1 HLA-DQA2 PDCD1LG2 HS3ST2 PADI4 MX1 FCRL1 TIGIT GNLY MMP7 TNFSF15

Column: Table3.xlsx-Sheet1-Unnamed_9
Caption: Click here for additional data file
Genes (16): MX2 TNFRSF18 GZMB ADAT2 KLRD1 HLA-DQA1 CSF2 SELL TIGIT CCL11 PHEX ICAM1 FCRL3 LAG3 LGMN TNFSF18

Column: Table3.xlsx-Sheet1-Unnamed_10
Caption: Click here for additional data file
Genes (15): CD70 TNFRSF25 TNFSF4 CHST2 IRF4 MX2 IFNG HLA-A LAIR1 MMP9 TRANK1 IL4I1 RSAD2 PLD4 HVCN1

Column: Table3.xlsx-Sheet1-Unnamed_11
Caption: Click here for additional data file
Genes (14): TNFSF8 TNFRSF4 TM4SF19 HLA-DMA PTCRA CTLA4 IL33 TNFSF10 TNFSF9 TIGIT RALGPS2 IL12A CXCL9 PRKCQ

Column: Table3.xlsx-Sheet1-Unnamed_12
Caption: Click here for additional data file
Genes (9): IL12B NFE2L3 FCRL5 TNFSF9 CXCL12 HLA-DOB ICOSLG TNFRSF8 ANXA1

Column: Table3.xlsx-Sheet1-Unnamed_13
Caption: Click here for additional data file
Genes (8): CXCL10 IRF1 HLA-DRB1 SIRPG KIR3DL1 TNFRSF9 TLR2 LIMA1

Column: Table3.xlsx-Sheet1-Unnamed_14
Caption: Click here for additional data file
Genes (8): LPXN CD86 IL1R2 PRF1 TNFSF14 BMPER HFE PLA2G2D

Column: Table3.xlsx-Sheet1-Unnamed_15
Caption: Click here for additional data file
Genes (7): IL2RG PDCD1 BMP8A STAT1 ICOS ITGA2 HLA-B

Column: Table3.xlsx-Sheet1-Unnamed_16
Caption: Click here for additional data file
Genes (7): HSDL2 LAIR1 MX1 CXCL11 CCL5 TBX21 HLA-DRB5

Column: Table3.xlsx-Sheet1-Unnamed_17
Caption: Click here for additional data file
Genes (6): IL21R HMOX1 TNFRSF8 LCK HLA-DOA HTATIP2

Column: Table3.xlsx-Sheet1-Unnamed_18
Caption: Click here for additional data file
Genes (6): HLA-DPB1 TRAF3IP3 IL17B FKBP1A TNFSF15 CD276

Column: Table3.xlsx-Sheet1-Unnamed_19
Caption: Click here for additional data file
Genes (6): TIRAP CD86 HLA-DRA TNFRSF9 TIGIT TNFRSF14

Column: Table3.xlsx-Sheet1-Unnamed_20
Caption: Click here for additional data file
Genes (5): ILF2 IL33 MAL CCR8 IDO2

Column: Table3.xlsx-Sheet1-Unnamed_21
Caption: Click here for additional data file
Genes (5): CD276 LILRB1 LTA PTGES CX3CR1

Column: Table3.xlsx-Sheet1-Unnamed_22
Caption: Click here for additional data file
Genes (6): HLA-F DOK2 CCR8 TNFRSF12A CD40 SLC35F2

Column: Table3.xlsx-Sheet1-Unnamed_23
Caption: Click here for additional data file
Genes (6): TNFSF12 HLA-G IL21R TNFRSF4 CD6 SCARB1

Column: Table3.xlsx-Sheet1-Unnamed_24
Caption: Click here for additional data file
Genes (6): PAG1 CSF3 TNFSF14 AHCYL1 HLA-DMB CD14

Column: Table3.xlsx-Sheet1-Unnamed_25
Caption: Click here for additional data file
Genes (6): TNFSF4 SOCS2 LAX1 HHLA2 HLA-DPA1 BLNK

Column: Table3.xlsx-Sheet1-Unnamed_26
Caption: Click here for additional data file
Genes (5): CD244 BMP3 PLEK ETV7 IFIT3

Column: Table3.xlsx-Sheet1-Unnamed_27
Caption: Click here for additional data file
Genes (5): BCL2L1 CX3CL1 CD274 RETNLB PIK3CD

Column: Table3.xlsx-Sheet1-Unnamed_28
Caption: Click here for additional data file
Genes (5): BMP5 SLAMF1 IFIT2 RRAGB HAVCR2

Column: Table3.xlsx-Sheet1-Unnamed_29
Caption: Click here for additional data file
Genes (5): ISG15 CXCR2 XCL1 CD27 ACSL4

Column: Table3.xlsx-Sheet1-Unnamed_30
Caption: Click here for additional data file
Genes (5): TNFRSF10D CHRNA6 BTLA GPR171 OAS2

Column: Table3.xlsx-Sheet1-Unnamed_31
Caption: Click here for additional data file
Genes (5): XCL2 REL BMP2 LGALS9 BATF

Column: Table3.xlsx-Sheet1-Unnamed_32
Caption: Click here for additional data file
Genes (5): OAS3 TBX21 CXCL14 LAX1 TMIGD2

Column: Table3.xlsx-Sheet1-Unnamed_33
Caption: Click here for additional data file
Genes (5): ADPRH CCL28 CD44 CD2 CD28

Column: Table3.xlsx-Sheet1-Unnamed_34
Caption: Click here for additional data file
Genes (5): CXCL3 CD53 TNFRSF4 CD48 PPARG

Column: Table3.xlsx-Sheet1-Unnamed_35
Caption: Click here for additional data file
Genes (5): BMP6 BST2 KLHL6 ANKRD10 TNFRSF25

Column: Table3.xlsx-Sheet1-Unnamed_36
Caption: Click here for additional data file
Genes (5): CD40LG CD274 OAS1 CCL21 SLAMF6

Column: Table3.xlsx-Sheet1-Unnamed_37
Caption: Click here for additional data file
Genes (5): NOX1 CASP1 ADORA2A CD40 CXCL9

Column: Table3.xlsx-Sheet1-Unnamed_38
Caption: Click here for additional data file
Genes (5): LY75 CCL23 SIT1 VTCN1 PLA2G2A

Column: Table3.xlsx-Sheet1-Unnamed_39
Caption: Click here for additional data file
Genes (5): IFIT1 TNFRSF4 NPTN IL6 CD160

Column: Table3.xlsx-Sheet1-Unnamed_40
Caption: Click here for additional data file
Genes (5): SSTR3 IFITM3 TNFRSF18 CD44 CD79A

Column: Table3.xlsx-Sheet1-Unnamed_41
Caption: Click here for additional data file
Genes (5): GRSF1 IL17RD TNFSF18 CD247 IL1RN

Column: Table2.xlsx-Sheet1-Table_S2_Epigenetic-related_genes_from_epifactors_database
Caption: Click here for additional data file
Genes (718): DPF3 FBRSL1 ARID2 PRDM9 RBBP4 BMI1 APOBEC3A UTY ZBTB16 PRR14 SCML4 EHMT2 RCOR1 SUPT6H ACTR3B TRIM27 USP3 CDK3 CUL5 DDB1 CHD1L YWHAZ LBR PRKAB1 TP53BP1 RLIM USP44 SPEN TADA1 ASF1A REST MORF4L1 PAF1 YWHAB MORF4L2 NCOA2 JADE3 ELP6 CSNK2A1 JMJD1C FOXO1 KDM2A TAF1L VPS72 HDAC9 RAD51 HUWE1 EXOSC7 ZNF532 HDAC6 BRMS1L PRKAG1 TFDP1 TLK1 NCOA1 ACTR8 SETD1B SS18L2 FOXP2 PRDM16 CHD6 SAFB DPPA3 SP140 DDB2 RPS6KA4 CHUK ING1 KMT2E TDRD7 NSD3 MOV10 EXOSC9 TDRD3 HAT1 KDM2B NSD1 SHPRH CUL3 USP16 CIT UBR5 ERBB4 PRKCD RCOR3 NEK9 POGZ CUL4A TET1 ARID1A OGA EYA3 SCMH1 AIRE PRPF31 ZMYM3 BARD1 CDY2A MBIP NAT10 EZH2 SRCAP MSL3 SYNCRIP HCFC2 BACC1 ZNF687 RNF20 KDM4B RING1 SETD6 KMT5B BRDT NSD2 CLOCK OGT HDGF HDAC7 STK4 SPOP PRDM14 KDM5B YAF2 CDY2B TRRAP APOBEC2 ZHX1 BRD7 MLLT10 MDC1 TAF4 BAZ1A CDK2 BRMS1 KANSL1 TNP1 EP300 TRIM28 ZMYND8 SUV39H1 CTCFL MEN1 HDGFL2 BRPF1 FOXP3 DNAJC1 UIMC1 BRWD1 SMYD3 CBX5 EXOSC3 TTK UHRF1 CDC73 MASTL HDAC4 NCOR2 PHF12 ZCWPW1 TLE1 MBD2 RPS6KA5 ELP4 CDK17 SNAI2 HDAC11 ATR PCGF5 BUB1 CHRAC1 TOP2B RIOX2 SENP1 ELP5 TONSL NFYC BRD8 ARRB1 PAGR1 SETD3 PHF19 SP100 PRMT6 USP11 PHC2 AICDA ZNF541 USP15 CDK9 EYA4 UBR7 DMAP1 SUPT3H DZIP3 RAD54B PHF14 KAT2B TLK2 INO80 SFMBT2 SUV39H2 UBE2T DDX50 SF3B3 TDRKH SIRT1 HDAC3 E2F6 ASH2L NPM2 APEX1 KDM4C FOXA1 PADI4 FBRS HIRIP3 EXOSC1 GATAD2A DAXX TDG USP21 UBE2H TET3 GLYR1 HDAC8 TBL1XR1 PRKAA2 TP53 BRD3 APOBEC3B PRMT2 UBN1 SMYD1 CBX3 CTR9 KDM3B MLLT6 PPP2CA TAF2 CDK1 EXOSC6 RYBP CHAF1A CECR2 SMARCA4 PRMT5 PPP4R3A SAP25 ERCC6 DAPK3 YY1 L3MBTL1 CUL4B CHTOP RAG2 TAF5L NOC2L KAT6B JDP2 JARID2 EID1 RNF8 ALKBH1 JADE2 CDY1B SAP30 PRDM8 CHD7 WDR5 CHD5 APOBEC3H HSPA1B UBE2E1 HMG20B RAD54L2 ATXN7 TRIM16 TAF1 PARG MBD3 CHD1 NASP MBD5 RPS6KA3 DEK SETMAR WDR82 ZNF516 BRCA2 CENPC PRDM12 YEATS4 PIWIL4 DNMT3L CHD4 SUPT16H PRKAA1 LAS1L PPP4R2 INO80E PBRM1 EXOSC4 HMGN3 BPTF PHF8 EID2 PHF2 DNMT3A HMG20A PARP2 PKM EHMT1 RUVBL2 PRMT9 CTCF SIN3B SCML2 CIRSR KDM5D HIF1AN RARA NCOA3 ZFP57 NSL1 PHF20 CREBBP TAF3 PARP3 ATF2 PRDM2 IKZF3 CDC6 BRD9 BABAM1 SUPT7L KDM5C RNF168 KDM1A SMARCAL1 HLTF ING2 HP1BP3 HELLS CHD3 INO80D MBD6 ENY2 BABAM2 PRDM6 BMAL1 BANP USP17L2 APOBEC3G MSH6 WAC KEAP1 ZBTB7C ZBTB33 HDAC2 SFMBT1 TAF8 MCRS1 PRKDC ASXL3 HSPA1A YEATS2 PKN1 CDYL2 AEBP2 VDR ELP1 KDM4E ARID4B PRMT1 AURKB CBX4 BCORL1 L3MBTL2 KDM8 PRDM11 NCOA6 ELP3 MAX SAP18 GTF2I L3MBTL4 SETDB1 CBX7 DOT1L JMJD6 IKZF1 ATM RAG1 KAT7 SP1 SMARCA5 POLE3 SRSF1 USP22 DND1 ELP2 BRD4 SAP30L NAP1L2 DR1 ATAD2B DNAJC2 KDM7A UCHL5 SMARCD1 HMGN1 CUL2 CDK5 CTBP1 KDM6A TET2 UBR2 ASF1B L3MBTL3 GADD45A ANP32B A1CF YWHAE HIRA CHAF1B PRDM4 RCC1 CDK7 DTX3L PAK2 SET NAP1L1 UHRF2 ARID1B EED JADE1 ZMYM2 SETD5 TAF6L DNMT3B PADI2 ZZZ3 NCOR1 RNF2 USP12 ASXL1 RB1 RBBP5 RMI1 EMSY PSIP1 HLCS TNP2 RAD54L VRK1 MBD1 USP49 TAF9 SUZ12 RUVBL1 ASXL2 SENP3 SF3B1 ACTR5 TAF5 WDR77 SATB1 FBL SMARCC1 MRGBP BAZ1B EYA1 ANP32A BAP1 ARID4A APBB1 TLE2 SETDB2 HDAC10 ABRAXAS1 PPM1G AURKC PRKCB NFYB SMARCD2 USP7 BRWD3 MBTD1 RAI1 ACTL6B EZH1 SLF1 MEAF6 GFI1B PBK ACTR6 EPC1 MAZ HMGN4 ZRANB3 ZNHIT1 TAF12 NPAS2 TLE4 GADD45G SMARCA2 PRKAG3 ASH1L EXOSC8 TAF7 TADA2A EXOSC2 CTBP2 NUCLEOLIN TAF10 PRKAB2 RSF1 CHD9 TRIM33 SMARCAD1 SUDS3 DNTTIP2 EYA2 PRMT7 KDM4D GTF3C4 ING3 PHF21A CBX2 SMYD2 ING4 MBD4 HCFC1 MGA INO80C BAZ2A MPHOSPH8 ZNF711 TADA2B CHD2 CRB2 PPP4C KAT8 EPC2 KMT5A HDAC5 CHD8 PPARGC1A UBE2N CLNS1A USP46 SETD2 ATN1 PRDM7 MECP2 SIRT6 KDM6B BRPF3 MAPKAPK3 BRD2 UBE2A ACTB KAT5 CBX6 JAK2 SIN3A SIRT2 MYO1C ACTL6A PHF10 PCGF6 NFRKB WSB2 KMT5C SMARCD3 SMARCB1 SETD7 EXOSC5 SKP1 NEK6 MTA1 MTA2 ANP32E DPF2 PHC1 BAHD1 CDY1 GATAD2B SSRP1 SIRT7 SETD1A DDX21 PHIP PADI1 LEO1 CARM1 UBE2D1 TRIM24 SAP130 APOBEC1 KANSL2 ATXN7L3 KAT6A ZNF592 AURKA TAF6 DPF1 PRDM13 INO80B KMT2B TSSK6 PRKAG2 SATB2 MTF2 ATRX CBX8 TYW5 MYSM1 BCOR KDM1B FOXP4 PAXIP1 TOP2A CXXC1 EP400 TEX10 ABRAXAS2 GSE1 MTA3 BAZ2B APOBEC3D ADNP SMARCE1 CUL1 PPP4R3B NAA60 HJURP PCNA MST1 KMT2C KMT2A RNF40 TAF9B SMARCC2 PDP1 MAP3K7 ZGPAT GATAD1 APOBEC3C CBX1 PRDM1 HMGN5 PRDM5 RRP8 ZNF217 BRCA1 MSL1 KANSL3 SFPQ LRWD1 ATF7IP FOXP1 PCGF3 PHC3 MLLT1 KDM4A PRKCA HDAC1 HR SGF29 ZMYND11 UBE2D3 PHF13 BRCC3 USP36 ING5 PADI3 PCGF2 GFI1 GADD45B TFPT CHEK1 RBX1 EID2B MYBBP1A BRD1 TADA3 HINFP PRMT8 CDYL PHF20L1 PCGF1 KDM3A HASPIN HMGN2 UBE2B KDM5A SMYD4 PELP1 DPY30 RBBP7 RIOX1 DNMT1 APOBEC3F NBN KMT2D HMGB1 SRSF3 NIPBL NPM1 PARP1 KAT2A ATAD2 MSL2 SS18L1 NAP1L4 SMARCA1 PHF1
